Paper: PMC10894266 (part 4 of 5)
Source: Rummagene, which extracts columns of genes from supplementary tables. Genes are given as human symbols even where the study used another organism, and not in the table's order.

Column: 42003_2024_5898_MOESM8_ESM.xlsx-H3K27_peakAnno_LC2_FDR005_UPinE-SYMBOL
Genes (1586): AATF, ABCA1, ABCA4, ABCB4, ABCC11, ABHD12, ABHD17C, ABL2, ABLIM1, ABLIM2, ABR, ABTB2, ABTB3, ACO1, ACSL1, ACSM2A, ACTR3, ADAM12, ADAM19, ADAMTS1, ADAMTS2, ADAMTS5, ADAMTS6, ADAR, ADARB1, ADGRA2, ADGRD1, ADGRL2, ADGRL4, ADK, ADRA1B, ADTRP, AEBP1, AEBP2, AFAP1L1, AFAP1L2, AFF1, AFF3, AFG3L2, AGA, AGTRAP, AHDC1, AHR, AHRR, AIRIM, AK2, AK5, AKAP13, AKAP19, AKAP6, AKAP9, AKIRIN2, AKNAD1, ALDH1A1, ALDH1A2, ALDH1L2, ALDH2, ALDH6A1, ALDH8A1, ALG13, ALKBH5, ALOX15B, ALPK1, ALYREF, AMIGO2, AMMECR1, AMPD3, AMT, ANAPC4, ANGEL2, ANGPT1, ANKH, ANKRD10, ANKRD11, ANKRD12, ANKRD17, ANKRD30A, ANKRD30B, ANKRD55, ANO6, ANP32B, ANXA1, ANXA4, AP2A1, AP2S1, AP3B1, AP4B1, APBA1, APBA2, APBB1IP, APBB2, APBB3, APCDD1, APLP2, APOLD1, APP, APPL1, ARAP2, ARFGEF1, ARFGEF2, ARFIP2, ARG1, ARHGAP18, ARHGAP24, ARHGAP31, ARHGAP42, ARHGAP5, ARHGEF19, ARHGEF2, ARHGEF28, ARID1A, ARID2, ARK2C, ARL16, ARL2BP, ARL4D, ARL6IP6, ARMH4, ARNT, ARNT2, ARRDC3, ARRDC4, ARSJ, ARTN, ARX, ASAP1, ASAP3, ASB1, ASB15, ASCC1, ASTE1, ASXL1, ASXL3, ATAD1, ATAD2B, ATF6, ATG16L2, ATOH8, ATP1B1, ATP1B3, ATP23, ATP2A2, ATP2B1, ATP5MC1, ATP6AP2, ATP8B4, ATP9A, AUNIP, AUTS2, AVPR1A, AXIN2, B3GALT1, B4GALT5, BAIAP2L1, BANF2, BASP1, BBS2, BCAS1, BCKDHB, BCL2L1, BCL6, BCO2, BDH1, BDKRB1, BDNF, BEND4, BEST1, BHLHE41, BHMT2, BICD1, BIN1, BLID, BLM, BMAL2, BMP2K, BMP7, BMPER, BNIP3L, BNIP5, BOLA1, BRCC3, BSG, BTBD3, C11orf86, C17orf58, C19orf12, C1orf198, C1orf87, C2CD2, C6, C6orf132, C6orf89, C8B, C8orf34, C9orf152, C9orf85, CABCOCO1, CACNB2, CALCRL, CALD1, CAMK2D, CAMTA1, CAP2, CAPN12, CAPNS1, CAPRIN2, CARD16, CARD18, CASP12, CAST, CBLB, CBLL2, CBR1, CBX6, CC2D1B, CC2D2A, CCBE1, CCDC124, CCDC14, CCDC150, CCDC179, CCDC42, CCDC43, CCDC57, CCDC80, CCDC81, CCKAR, CCL2, CCL8, CCN1, CCNE2, CCR7, CCRL2, CD109, CD2, CD28, CD44, CD7, CD9, CDC14C, CDC42BPA, CDC42EP1, CDC42EP3, CDC42EP4, CDCA7, CDCP1, CDH11, CDH12, CDH17, CDH18, CDH5, CDHR3, CDK12, CDK17, CDK5RAP3, CDK6, CDK8, CEBPA, CEBPB, CENPW, CEP126, CEP135, CEP83, CETN3, CFAP20DC, CHD3, CHD6, CHI3L2, CHPF, CHRDL2, CHRM2, CHRM5, CHST2, CHST3, CHST7, CHSY1, CHSY3, CIMAP1C, CITED4, CLASP1, CLCA1, CLCN4, CLCN7, CLEC14A, CLEC2D, CLEC3A, CLIC4, CLINT1, CLIP4, CLNK, CLPTM1L, CLSTN2, CNN1, CNNM1, CNOT12, CNOT2, CNTN1, CNTN4, CNTN5, CNTN6, COCH, COL12A1, COL14A1, COL18A1, COL24A1, COL3A1, COL4A1, COL5A2, COL6A2, COL6A3, COL6A6, COL8A1, COMMD7, COP1, COPRS, COPS3, COPS8, COQ7, COX6C, CPEB1, CPEB2, CPNE5, CPO, CPT1C, CPT2, CRACD, CRAMP1, CREB5, CREBBP, CREG1, CRIPT, CRLF3, CROT, CRYGN, CSDC2, CSRNP3, CSTB, CTAGE1, CTAGE9, CTDSP1, CTPS1, CTSB, CTSL, CTSO, CTTNBP2NL, CTXN3, CUL2, CWC22, CWC27, CXCL12, CYB5B, CYBRD1, CYP26B1, CYRIA, CYTH3, DAAM1, DAB2, DAOA, DBF4B, DCBLD1, DCBLD2, DCN, DCP1B, DDAH1, DDHD1, DDIT4, DDX10, DDX53, DDX60L, DENND2A, DENND2B, DENND5A, DENND6B, DEPP1, DERA, DERL1, DESI2, DGKH, DGKI, DGLUCY, DHCR24, DHRS3, DHRS7B, DHX35, DIPK1A, DIRAS2, DISP1, DIXDC1, DKK3, DLC1, DLGAP1, DNAJB2, DNAJB6, DNAJC3, DNAJC30, DNAJC6, DNAJC7, DNM3, DNMT1, DNPEP, DOCK4, DOCK5, DOK5, DOP1B, DPF2, DPF3, DPT, DPYD, DPYSL3, DST, DTNA, DTYMK, DUSP1, DUSP10, DUT, DVL3, DYM, DYNC1H1, DYRK1A, ECI2, ECT2, EDEM3, EDNRB, EEF1AKMT1, EEF1D, EEIG1, EEPD1, EFCAB12, EFEMP1, EFNA5, EFR3A, EHD3, EHMT1, EIF3H, EIF4EBP1, ELAPOR1, EMC2, EMD, EMG1, EML4, EPAS1, EPB41L2, EPG5, EPHA1, EPHA7, ERC1, ERGIC1, ERMAP, ERRFI1, ESD, ESM1, ESPL1, ETAA1, ETFB, ETNK1, ETS1, ETV3, EVA1A, EXOC6, EXTL2, EYA3, F13A1, F2R, F3, FAAP20, FABP5, FAM107B, FAM135B, FAM167A, FAM170A, FAM171A1, FAM174B, FAM216B, FAM241A, FAM25A, FAM78B, FANK1, FARP2, FARS2, FAT4, FBLN2, FBN1, FBXL17, FBXL7, FBXO32, FBXW2, FCRLB, FDX1, FECH, FERRY3, FGD6, FGF10, FGF7, FGGY, FH, FHAD1, FHIP2B, FIGNL1, FKBP1A, FLRT2, FMN2, FMNL1, FMNL2, FN1, FOLR3, FOS, FOXC1, FOXN2, FOXP1, FPGS, FRMD4A, FRMD6, FRRS1, FRY, FSIP2, FST, FSTL1, FSTL5, FUCA2, FUT8, FZD1, FZD2, G6PC1, GAB2, GABARAPL1, GADD45A, GALNT1, GALNT13, GALNT15, GALNT2, GAREM1, GAS7, GATA2, GATA6, GATAD2A, GATD3, GBA3, GBE1, GCLM, GCNT1, GDNF, GFOD2, GGCT, GGT5, GHITM, GIGYF2, GIT2, GJA1, GLB1L2, GLCCI1, GLI3, GLIS3, GLRA3, GLS, GLUD2, GLUL, GMDS, GMPS, GNA12, GNAI1, GNAI2, GNAQ, GNPDA1, GORAB, GPAT4, GPATCH2, GPATCH4, GPC1, GPCPD1, GPR135, GPR161, GPR22, GPR84, GPRC5B, GRAMD1B, GRAMD2B, GREM1, GRHL2, GRIA1, GRIK2, GRIN2A, GSAP, GSDMD, GSDME, GSE1, GSTA3, GTF2E1, GTF2H5, H2AP, HAAO, HABP2, HAO1, HCAR2, HCCS, HDAC1, HDAC5, HDDC2, HDIP1, HECTD1, HEMK2, HERC3, HEXIM1, HGD, HGF, HIBCH, HIF1A, HIKESHI, HINT1, HIP1, HIVEP1, HK1, HKDC1, HMGA2, HMOX2, HNMT, HNRNPA3, HOXB1, HPCAL1, HPS1, HPS3, HPS4, HPSE2, HRH1, HROB, HS1BP3, HSP90AA1, HSPA6, HSPB1, HSPB7, HSPBAP1, HSPG2, HTATIP2, HTR1A, HTR1E, HTR2A, HVCN1, HYDIN, ICA1, ICAM2, ICOS, ID4, IDH1, IFFO2, IFI44, IFNA1, IFNGR1, IFT122, IFT140, IFT25, IFT43, IGF1, IGF2BP2, IGFBP1, IGFBP6, IGFL4, IKZF2, IL15, IL1R2, IL7, INCENP, INHBA, INO80, INPP4B, INPP5A, INS-IGF2, INSIG1, INSIG2, INSR, INSYN2A, INSYN2B, INTU, IPCEF1, IPO11, IPO5, IRAK1BP1, IRF2BPL, IRS2, ITGA1, ITGAV, ITGB5, ITGBL1, JADE2, JAK2, JPH1, JPH2, JUND, KANK2, KANSL1, KANSL1L, KAT6B, KATNAL1, KCNAB1, KCNC4, KCNE2, KCNE4, KCNH3, KCNJ8, KCNK1, KCNK2, KCNS2, KCTD11, KCTD21, KCTD4, KDM4C, KERA, KIAA0319L, KIAA1328, KIAA1755, KIF6, KIFAP3, KIFBP, KIRREL1, KLC1, KLF4, KLF6, KLF9, KLHL29, KLHL3, KLHL38, KMT2C, KMT5A, KRT8, KRT86, KSR1, LACC1, LAMA4, LAYN, LDHAL6B, LDHB, LDLRAD4, LECT2, LEFTY1, LEMD2, LEPR, LGR4, LHFPL2, LHFPL6, LIG4, LIMA1, LIMD1, LIPC, LLGL1, LLPH, LMAN2, LMNTD1, LMOD1, LNPK, LNX1, LPAR1, LPAR3, LPIN1, LRCH3, LRFN5, LRIG1, LRIG3, LRMDA, LRP1, LRP6, LRP8, LRRC49, LRRC69, LRRC8C, LRRC8D, LRRN3, LRTM1, LTBP1, LTBP3, LTBP4, LUC7L, LUZP1, LUZP2, LY86, LY96, LYL1, LYN, LYPD1, LYPLAL1, LYRM2, LYST, MACROD2, MAD1L1, MAFB, MAGEA4, MAGI1, MALT1, MAML3, MAP10, MAP2, MAP2K3, MAP3K20, MAP3K4, MAP3K5, MAP3K8, MAP4K4, MAPK10, MAPK6, MAPK8, MAPKAP1, MAPKBP1, MAPRE3, MARCHF7, MARK3, MARVELD1, MB21D2, MBOAT2, MCF2L2, MDFIC, MDGA2, MED12L, MED27, MED30, MEF2D, MEGF9, MEPE, MET, METTL23, MFSD1, MFSD11, MGMT, MICU1, MID1IP1, MIF, MINAR2, MLF2, MME, MMP16, MMP27, MOB2, MOB3A, MOB3B, MOK, MORF4L1, MOSPD1, MPHOSPH8, MPPED2, MPZL1, MRPL18, MRPL3, MRPL37, MRPS27, MRPS33, MSI2, MTHFD1L, MTMR2, MTMR3, MTNAP1, MTSS1, MTUS2, MUSK, MVB12A, MYADM, MYBL1, MYH10, MYH9, MYO6, MYOM1, MYPN, NAA25, NAALAD2, NAALADL2, NAMPT, NAT10, NAT9, NAV1, NAV2, NBPF1, NBPF10, NCAPD3, NCEH1, NCKAP5, NCOA7, NCOR1, NDFIP2, NDUFA11, NDUFA6, NECTIN3, NECTIN4, NEDD9, NEIL3, NEK10, NEK11, NEK7, NEMP1, NEU3, NFIA, NFIX, NGF, NHEJ1, NHSL1, NID1, NID2, NINJ1, NLGN1, NMBR, NMD3, NMNAT3, NNMT, NOCT, NOD1, NOL4, NOVA1, NPC1, NPVF, NPY4R, NR2F2, NR4A2, NR4A3, NRG3, NRIP1, NRP2, NRSN1, NRXN1, NRXN3, NSG2, NSMCE3, NT5E, NTAN1, NTRK1, NUAK1, NUDT12, NUDT3, NUMB, NUMBL, NUP88, NXPH3, ODC1, OLA1, OLFM4, OR51B6, ORMDL3, OSBPL5, OSBPL8, OSR2, OST4, OTOGL, OTOL1, OTUB1, OTULINL, OXTR, P2RY1, P3H2, P3H3, P4HA3, PABIR1, PACS1, PACSIN3, PAFAH2, PALMD, PAPSS2, PARD3, PARD3B, PARN, PARP16, PATJ, PBX1, PC, PCBD1, PCDH18, PCMTD1, PCNX1, PDCD1, PDE10A, PDE1C, PDE4B, PDE4DIP, PDE7A, PDE8B, PDGFC, PDIA5, PDLIM7, PDS5B, PDXDC1, PDZD2, PDZD8, PDZRN3, PEAK1, PELI2, PELO, PENK, PEX5, PGBD2, PGBD4, PGM2, PHF20, PHLDA1, PHLDB3, PHYHIP, PICALM, PID1, PIEZO2, PIGA, PIP5K1A, PITPNB, PITRM1, PIWIL4, PJA1, PKDCC, PKNOX2, PLAU, PLCH1, PLCL1, PLEC, PLEKHG1, PLEKHG6, PLIN2, PLOD2, PLPP3, PLPP4, PLPP7, PLPPR4, PLSCR4, PLXNA2, PMAIP1, PMP22, PNMA2, PNPT1, POC5, POFUT3, POLE3, POLH, POLR1E, POLR2B, POLR2K, POM121L12, POP4, POT1, POU2F1, POU5F1B, PPARD, PPCDC, PPHLN1, PPIC, PPIF, PPIL1, PPM1B, PPM1D, PPP1R12B, PPP1R12C, PPP1R15A, PPP1R17, PPP1R2, PPP4R2, PPP6R3, PPT1, PRDM1, PRELID3A, PRF1, PRICKLE1, PRICKLE2, PRKACB, PRKAG2, PRKCE, PRKCH, PRKCI, PRKCQ, PRKG1, PRMT2IP, PRNP, PRPF19, PRR16, PRRC1, PRRX1, PRUNE2, PSAT1, PSD3, PSG5, PSMD8, PSPH, PTCHD4, PTGER4, PTGFR, PTGFRN, PTGIR, PTGIS, PTGR1, PTGR3, PTH1R, PTP4A1, PTP4A2, PTPA, PTPN1, PTPN11, PTPN4, PTPN9, PTPRC, PTPRD, PTPRE, PTPRG, PTPRJ, PTPRK, PTPRR, PUM3, PURA, PVR, PXN, PXT1, PYDC2, PYGL, QDPR, QPCT, QSOX1, R3HCC1L, RAB11FIP5, RAB18, RAB23, RAB27A, RAB3B, RAB3GAP2, RABGAP1L, RAD54L2, RAP2A, RAPGEF6, RARB, RARRES1, RARS1, RASAL2, RASGRF2, RASGRP1, RASGRP2, RASSF5, RAVER1, RBKS, RBM14-RBM4, RBM19, RBM43, RBMS3, RBMXL2, RBP2, RBPMS, RCCD1, RDH10, RDH13, RDX, RECK, RELT, REV1, RFPL4B, RFTN1, RFTN2, RFX2, RGL1, RGS1, RGS2, RGS22, RGS7, RHBDD2, RHBDF1, RHCE, RHOB, RHOBTB1, RHOBTB2, RHOBTB3, RIC8B, RIN2, RIOX2, RIPOR3, RNASEL, RND3, RNF150, RNF214, RNF26, RNF44, RNF6, RO60, ROBO1, ROCK2, ROR2, RORA, RORB, RPLP0, RPS23, RPS6KA3, RRBP1, RREB1, RRP12, RSPO2, RTRAF, RUFY1, RUNX1T1, RUNX2, S100A7, S100Z, SAMD11, SAMD13, SAMD15, SAMD4A, SAR1A, SARNP, SASH1, SBF2, SBNO2, SCAF4, SCAI, SCAMP1, SCFD1, SCFD2, SCG2, SCGB1A1, SCLT1, SCP2, SCRG1, SCYL3, SDC4, SDHAF1, SDK1, SEH1L, SEMA3A, SEMA3D, SEMA4D, SEMA5A, SEMA6D, SEPHS1, SEPHS2, SEPTIN7, SEPTIN9, SERPINB2, SERTAD2, SETDB2, SF3B2, SFN, SFRP2, SFSWAP, SGCB, SGCD, SGIP1, SGSM3, SH2D4A, SH3BP4, SH3KBP1, SHANK2, SHB, SHISA4, SHISA6, SHPK, SHROOM3, SIK1, SIKE1, SIM1, SIN3A, SIN3B, SIPA1L3, SKI, SKIL, SKOR1, SLA, SLAIN1, SLAIN2, SLC11A2, SLC12A8, SLC14A2, SLC15A4, SLC16A12, SLC17A5, SLC18A1, SLC23A2, SLC24A1, SLC25A28, SLC25A3, SLC25A33, SLC25A45, SLC26A8, SLC29A3, SLC2A10, SLC2A5, SLC35B4, SLC35C1, SLC35D4, SLC35F1, SLC35F3, SLC35G2, SLC38A4, SLC39A9, SLC44A1, SLC45A4, SLC47A1, SLC49A4, SLC4A3, SLC4A7, SLC50A1, SLC5A11, SLC5A3, SLC6A20, SLC6A6, SLC7A1, SLC7A8, SLC9A8, SLCO3A1, SLMAP, SMAD3, SMAD6, SMARCAD1, SMARCD3, SMCHD1, SMG6, SMIM14, SMIM20, SMURF1, SMURF2, SMYD3, SNAI2, SNCA, SNCAIP, SNF8, SNRNP48, SNRPB2, SNRPF, SNTB1, SNX10, SNX12, SNX18, SNX19, SNX25, SNX5, SOBP, SORBS1, SOX5, SP140L, SPATA31D1, SPATS1, SPIDR, SPOCK1, SPOCK3, SPON1, SPRED2, SPRY2, SPSB1, SPTSSA, SQOR, SRGAP1, SRGN, SRPRB, SSPN, ST3GAL3, ST3GAL4, ST3GAL5, ST6GALNAC3, ST7L, ST8SIA1, STAM2, STARD13, STAT5A, STAT5B, STAT6, STAU2, STEAP1B, STK17A, STK4, STMN4, STRIT1, STRN4, STX18, STXBP5, SUCLA2, SUCLG2, SUFU, SUGCT, SULF1, SULF2, SUN1, SUSD6, SVIL, SYNPO2, SYT1, SYT16, SYT4, SYTL5, SZRD1, TACC1, TAF1A, TAF4B, TALDO1, TARS1, TAS2R16, TBC1D14, TBC1D5, TBC1D9, TBPL1, TBX18, TBXAS1, TCL1A, TCTN1, TDP2, TECTB, TENM2, TENM3, TENT2, TENT4B, TENT5A, TERB2, TEX44, TFEC, TFPI, TGFBI, TGFBR1, TGFBR2, THBS1, THOC7, THRB, THSD4, THSD7A, TIMP4, TJP1, TLCD4-RWDD3, TLE1, TLE2, TLE4, TLE6, TLK1, TLNRD1, TM2D3, TM4SF1, TM4SF20, TMCO5A, TMEM106B, TMEM135, TMEM156, TMEM170B, TMEM184C, TMEM229A, TMEM232, TMEM244, TMEM26, TMEM41B, TMEM51, TMEM81, TMOD1, TMX3, TNFAIP3, TNFRSF19, TNFRSF8, TNFSF18, TNFSF8, TNRC6B, TNS1, TNS4, TOMM7, TOP2B, TPBG, TPCN2, TPD52L2, TPM4, TRABD, TRABD2A, TRAF1, TRAF3IP2, TRAF3IP3, TRAK2, TRAPPC3, TRAPPC6A, TRIB2, TRIM11, TRIM35, TRIM42, TRIM44, TRMT11, TRMT61B, TRPC6, TRPS1, TSHZ3, TSKS, TSKU, TSN, TSPAN2, TSPAN5, TSPAN9, TSPYL5, TTC39B, TTC4, TUB, TUBB6, TUT7, TVP23A, TXK, TXNDC5, TXNDC8, TXNRD1, TYW1B, UACA, UBE2J2, UBE2V2, UBE3D, UBTF, UCHL1, UCN3, UGP2, UGT1A6, UHMK1, UMODL1, URI1, USO1, USP25, USP34, USP36, USP46, UTP20, UTRN, UVRAG, VAC14, VAPA, VASP, VAV3, VCAM1, VCAN, VGLL4, VPS13D, VPS25, VPS41, VPS4B, VPS9D1, VWC2L, VWF, WAPL, WARS2, WASF3, WDFY2, WDR1, WDR41, WDR74, WDR75, WDR86, WIPF2, WLS, WNT11, WNT16, WNT2B, WNT5A, WWC2, WWOX, WWP2, XDH, XPO6, XYLT1, YARS1, YBX1, YJU2B, ZBP1, ZBTB16, ZBTB20, ZBTB37, ZC2HC1B, ZC3H12A, ZC3H12C, ZDHHC16, ZFAND5, ZFHX3, ZFP36L1, ZFPM2, ZFYVE9, ZIC4, ZMIZ1, ZMPSTE24, ZMYND8, ZNF121, ZNF133, ZNF227, ZNF229, ZNF275, ZNF280D, ZNF281, ZNF300, ZNF337, ZNF343, ZNF362, ZNF365, ZNF407, ZNF425, ZNF438, ZNF516, ZNF532, ZNF557, ZNF608, ZNF618, ZNF620, ZNF621, ZNF648, ZNF680, ZNF70, ZNF717, ZNF783, ZNF839, ZP3, ZSCAN18, ZSWIM4, ZSWIM6, ZWINT, ZZZ3

Column: 42003_2024_5898_MOESM8_ESM.xlsx-SMAD4DEpeaks_EOSISDEgenes-Detail
Genes (2039): ABCA1, ABCA4, ABCB6, ABHD12, ABL2, ABR, ACAA1, ACACA, ACAT2, ACE, ACLY, ACOT11, ACOT2, ACOT7, ACOX1, ACOX3, ACSL1, ACTB, ACTL10, ACTL6A, ACTN1, ACTN4, ACTR1A, ACTR1B, ACTR5, ACVR1, ACVR2A, ADAM17, ADAMTS1, ADAMTS19, ADAMTS2, ADAMTS9, ADAMTSL4, ADARB1, ADCY1, ADCY7, ADGRA2, ADGRG1, ADK, ADSS2, AFAP1, AFDN, AFF2, AFG3L2, AFTPH, AGFG2, AGPS, AGRN, AGTPBP1, AHCY, AHDC1, AHNAK2, AIMP2, AIRIM, AKAP19, AKAP6, AKT3, ALDH1L1, ALDH1L2, ALDH3B1, ALDOA, ALG10, ALG12, ALKBH5, ALKBH6, ALKBH7, ALS2, AMFR, AMN1, AMOTL1, ANGPTL2, ANGPTL4, ANKLE2, ANKMY1, ANKRD10, ANKRD12, ANKRD50, ANKRD52, ANKRD54, ANKZF1, ANO1, ANO9, ANPEP, AP2A1, AP2M1, AP4B1, AP4S1, AP5B1, APBB2, APCDD1, APLP1, APLP2, APOBEC3B, APOD, AQP8, ARFGAP2, ARHGAP12, ARHGAP4, ARHGEF17, ARHGEF19, ARHGEF28, ARID1A, ARID2, ARID3A, ARIH2, ARL4A, ARL6IP1, ARL6IP4, ARMC5, ARMH1, ARMH4, ARRB1, ARSI, ARVCF, ASCC2, ASF1B, ASIC3, ASTN2, ASXL1, ATAD3A, ATF1, ATF7, ATG16L2, ATOSB, ATP23, ATP2B1, ATP5MC1, ATP5MF, ATRIP, ATXN10, ATXN7L2, ATXN7L3, AUP1, AURKAIP1, AVEN, AVIL, AXL, AZIN1, AZIN2, B3GALT5, B3GALT6, B3GLCT, B3GNT5, B3GNT9, B4GALNT4, B4GALT1, B4GALT7, BABAM1, BACE2, BAIAP2, BAMBI, BAZ1B, BBC3, BBX, BCAR1, BCL9, BCL9L, BFSP1, BHLHE40, BHLHE41, BICC1, BICD1, BICD2, BICDL1, BICRA, BIN1, BLCAP, BMAL1, BMF, BMP4, BMPR1B, BMPR2, BNC2, BNIP3L, BPNT2, BRAT1, BRD2, BRD3OS, BRF1, BRI3, BRIX1, BRMS1L, BRPF1, BSG, BTBD19, BTBD6, BTBD7, BUD13, BZW2, C10orf143, C11orf68, C11orf91, C17orf67, C18orf21, C19orf25, C19orf47, C19orf67, C19orf73, C1QL1, C1orf159, C1orf216, C22orf39, C6orf132, CABCOCO1, CABIN1, CACFD1, CACNA1C, CACNA1G, CACNA1H, CACNA2D1, CACTIN, CALML6, CAMKK1, CAMSAP2, CAMTA1, CAND1, CAPN10, CAPRIN1, CAPRIN2, CAPS2, CAPZB, CARD19, CARD9, CARHSP1, CARM1, CARNMT1, CASK, CASKIN2, CASTOR1, CAVIN2, CBFA2T2, CBFB, CBL, CBLN2, CBX3, CBX4, CCDC136, CCDC141, CCDC200, CCDC34, CCDC6, CCDC9, CCDC92, CCDC97, CCDC9B, CCM2, CCND2, CCNE1, CCNE2, CCNF, CCNYL1, CCR1, CCSAP, CD226, CD248, CD320, CD81, CD82, CDAN1, CDC25B, CDC42BPA, CDC42BPB, CDC42EP1, CDC42EP5, CDC5L, CDCA4, CDCA7, CDCA7L, CDHR3, CDK11A, CDK17, CDK19, CDK20, CDK5, CDK5R1, CDK5RAP2, CDK5RAP3, CDKAL1, CDKL1, CDKN1A, CDKN2AIP, CDKN2C, CDKN2D, CEBPG, CELSR3, CEMIP2, CENPC, CENPM, CENPU, CENPX, CEP131, CEP41, CEP57L1, CERCAM, CERS2, CES4A, CFAP119, CFAP126, CFAP161, CFAP184, CFAP68, CFD, CFL1, CGB7, CGGBP1, CHCHD10, CHD3, CHD7, CHD9, CHEK2, CHFR, CHIC2, CHKA, CHLSN, CHPT1, CHRAC1, CHRNB3, CHST2, CHST7, CHTF8, CIC, CILP, CIPC, CIRBP, CISD2, CITED4, CKAP2, CKB, CLASP1, CLDN14, CLEC11A, CLEC16A, CLEC3B, CLIC2, CLIC4, CLIP1, CLK2, CLK3, CLPTM1L, CLSTN2, CLXN, CMC2, CMPK1, CMTM4, CNNM1, CNNM2, CNNM3, CNNM4, CNOT3, CNOT6, CNOT8, CNST, CNTN4, CNTN5, CNTN6, CNTRL, COL14A1, COL16A1, COL1A1, COL21A1, COL27A1, COL28A1, COL4A1, COL4A2, COL5A3, COL6A1, COL6A6, COL7A1, COPG2, COPS8, COPS9, COQ10B, CORO1C, COX14, COX20, COX7A2L, CPE, CPEB3, CPSF4, CPSF6, CPXCR1, CREB1, CREB3L2, CREM, CRIP2, CRK, CRKL, CROCC, CS, CSK, CSNK1E, CSRNP1, CSRNP2, CSRP2, CTBP1, CTCF, CTDSP1, CTF1, CTNNA2, CTNNBIP1, CTNS, CTPS1, CTPS2, CTSL, CTTNBP2NL, CWC27, CWH43, CX3CL1, CXCL14, CXXC5, CYB561D2, CYP51A1, CYTH2, DAB2IP, DACT3, DAD1, DAG1, DAPK3, DAZAP1, DBI, DBP, DCAF15, DCAKD, DCBLD2, DCHS2, DCN, DCXR, DDA1, DDHD1, DDX21, DECR2, DEDD, DEGS1, DENND2B, DENND4B, DENND5B, DERL1, DESI2, DGAT1, DGCR8, DGKH, DHCR24, DHCR7, DHFR, DHRS3, DHTKD1, DHX40, DIABLO, DIP2A, DIP2C, DIPK1A, DIPK2A, DIRAS2, DISP2, DIXDC1, DKK1, DLC1, DLG1, DLG4, DMAC1, DMAC2L, DMPK, DMTF1, DNAAF3, DNAJA3, DNAJB1, DNAJB2, DNAJB5, DNAJC21, DNAJC3, DNAL4, DNASE1L1, DNM2, DOCK6, DOK4, DOP1B, DOT1L, DPM3, DPP3, DPP8, DPT, DPY19L1, DPYSL5, DRAP1, DROSHA, DSE, DSEL, DSN1, DUSP12, DUSP3, DUX4, DVL3, DYNLT4, DYRK1A, DYRK3, DZIP1, DZIP1L, E2F1, E2F2, E2F3, E2F4, ECHS1, ECSIT, EDEM1, EDN2, EDNRB, EEA1, EEF2KMT, EEIG1, EEIG2, EFHB, EFHD1, EFNA3, EFNA5, EFR3B, EGLN2, EHBP1L1, EHD1, EHD2, EIF1, EIF1AD, EIF2AK1, EIF3H, EIF5A, EIF5A2, ELF2, ELK4, ELL, ELL2, ELMO2, ELN, ELP2, EMD, EMILIN1, EML4, EMP1, EMP3, ENAH, ENPP1, ENSA, ENTREP3, EP400, EPAS1, EPB41L2, EPHA6, EPHB3, EPHB4, EPOR, ERC1, ERCC1, ERF, ERG, ERMAP, ERMP1, ERVMER34-1, ESRRA, ETS1, ETV3L, ETV5, ETV6, EVI5L, EVL, EXOC1L, EXOC5, EXOC8, EZH2, EZR, F10, F2, F2RL1, FAAP20, FABP4, FABP5, FADS1, FADS2, FAIM2, FAM117B, FAM120AOS, FAM161B, FAM168A, FAM168B, FAM174C, FAM177A1, FAM193A, FAM20C, FAM220A, FAM222A, FAM3A, FAM53A, FAM76A, FAM86B1, FANK1, FAR1, FARP2, FARS2, FARSB, FASN, FBF1, FBLN2, FBLN5, FBN1, FBRS, FBXL12, FBXL19, FBXL20, FBXO11, FBXO24, FBXO6, FDFT1, FDPS, FER, FGFRL1, FIZ1, FKBP2, FKBP5, FLNA, FLYWCH1, FLYWCH2, FMN2, FMNL3, FMR1, FNDC9, FNTA, FOS, FOSB, FOXJ2, FOXK1, FOXM1, FOXN3, FOXO3, FOXO4, FOXP4, FPGS, FREM1, FRZB, FSTL1, FSTL3, FTL, FUCA2, FXR2, FZD6, FZD7, FZD8, G3BP2, G6PC3, GAB1, GABPA, GADD45B, GAL, GALR3, GANC, GATAD1, GATAD2A, GATAD2B, GCC2, GCDH, GCLM, GCNT1, GCOM1, GCSH, GET4, GGA3, GGNBP2, GID4, GIPC1, GLI2, GLIPR2, GLIS1, GLIS2, GLIS3, GLYR1, GMEB2, GMPPB, GMPR, GNA13, GNAI2, GNAQ, GNB2, GNG4, GNG5, GNG7, GNGT2, GNPTAB, GOLGA1, GOLGA8A, GOLM2, GPBAR1, GPC1, GPN2, GPR107, GPR108, GPR132, GPR137B, GPR146, GPR153, GPR183, GPR20, GPR84, GPRC5A, GPX4, GRAP, GRAPL, GRIN2A, GRIP2, GRM2, GRN, GRSF1, GSDMB, GSE1, GSPT1, GSTZ1, GTF2A1, GTF2E2, GTF2I, GTF2IRD1, GTPBP1, GTPBP6, GUCD1, GZF1, H1-0, H2AC6, H2AZ2, H3-3A, H3C11, HAAO, HABP4, HAPSTR1, HCN3, HDAC1, HDAC4, HDAC6, HDAC9, HDGFL2, HDIP1, HDLBP, HEATR1, HECTD2, HECTD4, HERC2, HERC3, HEY1, HEYL, HIGD2A, HINFP, HIP1, HIPK2, HIVEP1, HIVEP2, HLA-A, HMBS, HMG20B, HMGA2, HMGCR, HMGCS1, HMGN1, HNRNPAB, HNRNPC, HNRNPD, HNRNPF, HNRNPH1, HNRNPK, HNRNPL, HNRNPR, HNRNPUL1, HOOK2, HOPX, HOXA11, HOXA9, HOXD10, HOXD11, HOXD8, HP1BP3, HPCAL1, HS3ST3A1, HS6ST1, HSD11B1L, HSD11B2, HSD17B2, HSPA13, HSPA2, HSPA8, HSPB1, HTRA1, HYLS1, ICE1, ICMT, ICOSLG, ID1, ID2, ID3, ID4, IDH2, IDI1, IFI35, IFITM2, IFT122, IFT140, IGF1R, IGFBP7, IGSF3, IKZF2, IL11, IL12RB1, IL1RAP, IL2RB, IL31RA, ILKAP, IMPA2, INAFM1, INCA1, ING5, INKA1, INO80, INPP5A, INPPL1, INSIG1, INSR, INSRR, INTS10, INTS3, INTS9, IP6K3, IPO13, IPPK, IQGAP3, IQSEC1, IRAK1BP1, IRF2BP1, IRF2BP2, IRF2BPL, IRS1, ISCA2, ISLR, ISM1, ISOC2, ITCH, ITGAV, ITGB1, ITGB1BP1, ITGB3, ITGB4, ITGB8, ITPK1, ITPR1, ITPRIP, ITSN1, ITSN2, IVNS1ABP, IZUMO4, JAK2, JAKMIP2, JMJD8, JPH3, JPT1, JPT2, JRK, JUNB, KANK2, KANSL1L, KANSL2, KAT6B, KAT7, KAT8, KBTBD2, KBTBD6, KCNC4, KCNH5, KCNIP3, KCNMB4, KCTD11, KCTD7, KCTD9, KDM1A, KDM1B, KDM2A, KDM2B, KDM3A, KDM4B, KDM4C, KDM6B, KDM7A, KHDRBS1, KHK, KHSRP, KIAA0232, KIAA0930, KIAA2013, KIF13A, KIF22, KIF5A, KLF10, KLF11, KLF13, KLF16, KLF2, KLF3, KLF4, KLF6, KLHDC2, KLHDC3, KLHL18, KLHL21, KLHL22, KLHL24, KLHL5, KMT2B, KMT5A, KMT5C, KPNA1, KPNB1, KRAS, KRCC1, KREMEN1, KRT8, L1CAM, L3MBTL3, LAMTOR5, LAP3, LARGE1, LARP1, LARP4B, LARP6, LARS1, LARS2, LCA5, LCOR, LCORL, LCP1, LDHA, LDLR, LDLRAD4, LEMD2, LEMD3, LENG8, LEPR, LETMD1, LGALS1, LGALS3, LIG1, LIMK1, LIMS1, LIN7A, LIN7B, LIPA, LIPE, LIX1L, LLGL1, LMBR1, LMBR1L, LMNB1, LMNB2, LMTK3, LOXL2, LPCAT1, LPCAT3, LPIN2, LPXN, LRATD1, LRCH1, LRCOL1, LRFN4, LRIG1, LRP1, LRP12, LRP6, LRP8, LRRC37A, LRRC61, LRRC8C, LRRC9, LSM14A, LSM14B, LSM7, LSS, LTBP2, LTBP4, LTO1, LUC7L2, LY6K, LYSMD1, MACC1, MACF1, MACIR, MACO1, MAD1L1, MADD, MAFG, MAFK, MAN1C1, MAN2A1, MANF, MAOB, MAP2K1, MAP2K3, MAP2K7, MAP3K20, MAP3K4, MAP4, MAP4K4, MAPK1, MAPKAPK2, MARCHF2, MARCHF3, MARK4, MAZ, MBD3, MBD6, MBOAT1, MBOAT2, MCM2, MCMBP, MDGA2, MED13L, MED26, MED30, MEF2D, MEGF9, MELK, MEMO1, MEOX1, MESP1, MET, METTL26, MEX3B, MEX3D, MFAP4, MFN2, MGLL, MICAL3, MICALL1, MICALL2, MICOS13, MICU1, MICU2, MID1, MID1IP1, MIDN, MIER1, MIER3, MIGA2, MIIP, MIPOL1, MIS18BP1, MKNK2, MLEC, MLF2, MLLT1, MMAB, MMP12, MMP17, MMP20, MMP3, MMRN1, MMS19, MNT, MOB3A, MOB4, MOSPD2, MOSPD3, MPG, MPV17L2, MRAS, MRC2, MROH6, MRPL2, MRPL38, MRPS6, MRTFA, MSL2, MSMO1, MTCH1, MTCL1, MTHFD1L, MTHFD2, MTLN, MTMR12, MTSS2, MTX2, MUS81, MVD, MVK, MXD4, MXI1, MYADM, MYH9, MYO1D, MYORG, MYZAP, MZT2B, N4BP2L1, NAA38, NAA80, NAALAD2, NAB2, NABP2, NAGA, NANOS3, NAP1L1, NAP1L5, NAPA, NBEAL1, NBPF14, NBPF8, NCAPD3, NCKAP1, NCOR2, NCR2, NDFIP1, NDRG1, NDRG2, NDRG3, NDUFAF3, NEMF, NEMP1, NES, NEUROD2, NFATC1, NFATC2IP, NFE2L1, NFIA, NFIL3, NFKB2, NFKBIA, NFKBIZ, NFYB, NHERF2, NID1, NINJ1, NIPA2, NKX6-2, NLRP1, NMB, NME3, NME4, NMNAT3, NOC2L, NOCT, NOX4, NPRL2, NPTX1, NPTXR, NPW, NQO1, NR1H3, NR2F6, NR4A1, NRBF2, NRDC, NRDE2, NREP, NRIP1, NRSN2, NSD2, NSD3, NSUN4, NT5C2, NT5DC1, NT5DC2, NTMT1, NTNG2, NTRK1, NUB1, NUBP2, NUCKS1, NUP153, NUP85, NUTF2, NXN, NXT1, OAF, OCEL1, OCIAD2, OCRL, ODAD1, ODAD3, ODC1, ODF2, OFD1, OGFOD2, OGFOD3, OLFM2, OLFML3, OPA3, OR2V2, OR4C46, ORAI1, ORAI3, ORC2, ORC6, OSBP, OSBP2, OSBPL11, OSBPL2, OSBPL9, OST4, OSTF1, OTUD3, OTUD5, OTUD7B, OTULINL, P2RX6, P2RY1, P3H1, P4HA1, P4HA2, P4HTM, PABPN1, PACS1, PAF1, PAFAH1B1, PAIP2B, PALLD, PAQR4, PARP11, PARP16, PBX3, PC, PCBP2, PCBP4, PCDH19, PCNP, PCNX1, PCOLCE, PCSK9, PCYT2, PDAP1, PDCD5, PDE3B, PDE4DIP, PDE6D, PDE7A, PDE7B, PDE8A, PDF, PDGFRA, PDHB, PDLIM4, PDLIM7, PDPK1, PDXK, PDXP, PEAK1, PEMT, PERP, PEX1, PFDN5, PFKM, PFN1, PGAP2, PGM2, PGM2L1, PGP, PHF12, PHF13, PHF2, PHKG2, PHLDB1, PHLPP1, PHPT1, PHRF1, PHTF2, PI4KB, PIAS4, PICK1, PIERCE2, PIGP, PIGQ, PIGU, PIGV, PIK3R3, PIM1, PIM3, PIN1, PIP5K1A, PIP5K1B, PISD, PITPNC1, PJA2, PKMYT1, PKN2, PKNOX1, PLA2G7, PLA2R1, PLAG1, PLAU, PLCD1, PLCG1, PLCG2, PLCL1, PLEC, PLEKHA1, PLEKHA3, PLEKHA6, PLEKHG2, PLEKHJ1, PLEKHO2, PLET1, PLK3, PLOD2, PLOD3, PLPPR2, PLPPR4, PLSCR3, PMAIP1, PMEPA1, PMM1, PNMA1, PNPLA3, POC1A, POGZ, POLD4, POLM, POLQ, POLR1A, POLR1G, POLR2I, POLR3K, POP7, POTEA, PPARGC1B, PPCDC, PPFIA3, PPFIBP1, PPM1B, PPM1D, PPM1K, PPP1R13L, PPP1R14B, PPP1R2, PPP1R3E, PPP2R5C, PPP2R5E, PPP3CA, PPP4R3A, PPP6R1, PPP6R3, PRAF2, PRELID3A, PREX1, PRIMPOL, PRKAB2, PRKACA, PRKACB, PRKAG1, PRKAR1B, PRKAR2A, PRKCB, PRKCI, PRMT1, PRMT2IP, PROCR, PROSER3, PRPSAP1, PRR12, PRR14, PRR7, PRRC2B, PRRT2, PRRX2, PSD3, PSG1, PSMB10, PSMD14, PSMD8, PSPH, PTBP1, PTBP3, PTCH1, PTDSS2, PTGDS, PTGER2, PTH1R, PTK7, PTMA, PTMS, PTP4A1, PTPN12, PTPRD, PTPRG, PTPRM, PUF60, PURA, PUS1, PUS10, PUSL1, PWWP3A, PXDN, QKI, QPCT, QPCTL, QRICH2, QSOX2, RAB11B, RAB11FIP3, RAB1B, RAB22A, RAB26, RAB32, RAB3A, RAB40B, RAB40C, RAB42, RAB6A, RAB7B, RAB8A, RABIF, RABL6, RACK1, RAD23B, RAI14, RAI2, RALB, RALBP1, RALGAPA2, RALY, RAMP3, RANBP9, RAP2B, RAPH1, RARA, RASL11B, RBBP7, RBIS, RBM14-RBM4, RBM15B, RBM4B, RBPJ, RCL1, RCOR1, RCOR2, RCOR3, REEP3, REEP4, REEP5, REEP6, RER1, RETREG1, REXO1, RFLNB, RFTN2, RFX2, RGCC, RGL1, RGMA, RGS7, RHBDD1, RHBDF1, RHEB, RHOT1, RIF1, RIMOC1, RIPK1, RNF103, RNF126, RNF130, RNF19A, RNF213, RNF214, RNF215, RNF217, RNF24, RNF41, RNF44, RNH1, RNLS, RNPS1, ROCK1, ROGDI, RPL13, RPL22L1, RPL24, RPL35, RPL7, RPN2, RPS16, RPTOR, RPUSD1, RRAGC, RRAS, RRBP1, RRM2, RSF1, RSU1, RTL10, RTN3, RTN4, RTN4R, RUMY2, RUMY4, RUNX2, RUSC1, RWDD1, RWDD2A, RWDD4, RYBP, S100A3, S100A4, S100A6, S1PR1, SALL4, SAMD1, SAMD10, SAMD11, SAMD13, SAMD4B, SAP130, SARAF, SART1, SART3, SAXO5, SBF1, SBNO1, SCAF1, SCAF11, SCAF4, SCAF8, SCARB1, SCD, SCG2, SCRIB, SCTR, SDC3, SDHAF1, SDHC, SDK1, SEC11C, SEC31A, SEC61A2, SEC61B, SEH1L, SELENOM, SEMA3A, SEMA3B, SEMA3C, SEMA4B, SEMA6C, SEMA6D, SEMA7A, SEPTIN10, SEPTIN2, SEPTIN9, SERF2, SERP1, SERPINB9, SERPINE2, SERPINH1, SERTAD1, SERTAD2, SERTAD3, SETD3, SF3A1, SF3B2, SFN, SGF29, SGIP1, SGMS2, SGPL1, SH2D2A, SH3PXD2A, SH3RF1, SH3RF3, SHARPIN, SHF, SHOC2, SIK1, SIL1, SIN3A, SIPA1, SIRT1, SIRT2, SIRT3, SIRT6, SIVA1, SIX2, SIX5, SKA1, SKI, SKIDA1, SKIL, SLAIN2, SLBP, SLC16A1, SLC17A5, SLC17A9, SLC19A2, SLC1A4, SLC22A4, SLC25A1, SLC25A10, SLC25A22, SLC25A32, SLC25A37, SLC25A39, SLC26A6, SLC26A7, SLC27A1, SLC28A1, SLC2A4RG, SLC2A6, SLC2A8, SLC30A1, SLC35A3, SLC35E2B, SLC35F3, SLC37A2, SLC39A1, SLC39A10, SLC39A13, SLC43A2, SLC44A1, SLC49A3, SLC66A1, SLC67A2, SLC7A6, SLC9A7, SLC9A8, SLC9B1, SLCO4A1, SMAD2, SMAD3, SMAD6, SMAD7, SMCO1, SMCR8, SMG1, SMG6, SMG9, SMIM29, SMPD3, SMTN, SMURF2, SMYD3, SNAP23, SNCAIP, SNTB1, SNX21, SNX3, SNX8, SOCS2, SOCS3, SOS2, SOX12, SOX13, SOX6, SP1, SP110, SP3, SP4, SPAG7, SPARC, SPART, SPAST, SPATA20, SPATS2, SPC24, SPECC1, SPECC1L, SPEN, SPG21, SPHK2, SPIN1, SPIN4, SPIRE1, SPIRE2, SPMIP2, SPPL3, SPRY4, SPSB1, SPTAN1, SPTY2D1, SQLE, SQOR, SRCAP, SREBF1, SREBF2, SRF, SRGAP1, SRP68, SRRM3, SSBP4, SSC4D, ST3GAL2, ST3GAL5, ST6GAL2, ST6GALNAC3, ST6GALNAC4, ST8SIA1, ST8SIA4, STAC2, STAM2, STARD4, STARD5, STARD7, STARD9, STAT2, STAU2, STIL, STIM2, STING1, STK32B, STK33, STK36, STK39, STK40, STMN3, STMND1, STN1, STRN, STT3B, STX3, SUGP2, SUPT16H, SUV39H1, SVIP, SWSAP1, SYDE2, SYNE1, SYNE2, SYPL1, SYT7, SYTL2, SYTL3, SZRD1, TAB2, TACC1, TACC3, TADA2B, TAF10, TAF8, TAGLN, TANC2, TAOK2, TAPT1, TAX1BP3, TBC1D10B, TBC1D16, TBC1D22A, TBC1D5, TBCC, TBK1, TBL2, TBX2, TBX3, TBXA2R, TC2N, TCF3, TCF4, TCFL5, TCP11L1, TDG, TDRKH, TEAD3, TEDC1, TEF, TEKT3, TENT4A, TENT5B, TET3, TEX2, TEX44, TFAP4, TGFB1, TGFBR1, TGIF1, TGM2, THAP11, THAP12, THAP8, THRA, THRAP3, TIAL1, TICAM1, TIGAR, TIMM13, TIMP3, TLE2, TM2D2, TM9SF1, TMA7, TMBIM1, TMBIM6, TMC1, TMCC2, TMCC3, TMED1, TMED2, TMEM11, TMEM120A, TMEM127, TMEM129, TMEM18, TMEM200B, TMEM201, TMEM216, TMEM217, TMEM222, TMEM237, TMEM254, TMEM26, TMEM266, TMEM268, TMEM39B, TMEM50B, TMEM87B, TMEM91, TMTC4, TMX1, TNFRSF12A, TNPO1, TNRC6A, TNS2, TNS3, TOB2, TOE1, TOM1L2, TONSL, TOP1, TOR1A, TOR2A, TP53BP1, TP53I13, TP53INP2, TPM1, TPM2, TPRN, TRABD, TRAF2, TRAF7, TRANK1, TRAPPC3, TRAPPC6A, TRDMT1, TREH, TRIM13, TRIM28, TRIM3, TRIM41, TRIM45, TRIM47, TRIO, TRIOBP, TRIR, TROAP, TRPA1, TRPC3, TSC22D1, TSC22D2, TSKU, TSN, TSPAN12, TSPAN14, TSPAN17, TSTD2, TTC3, TTC31, TTL, TTLL12, TTLL4, TUBA1A, TUBA3E, TUBB4B, TUBB6, TUFM, TXN2, TXNL1, U2AF2, UAP1, UAP1L1, UBAC1, UBAP2, UBASH3B, UBE2B, UBE2D2, UBE2G1, UBE2J2, UBE2K, UBE2S, UBE2Z, UBE3C, UBE4B, UBIAD1, UBL4A, UBN2, UBR4, UBR5, UBTD2, UBTF, UGDH, ULK1, UPF2, UQCC5, UQCR10, UQCR11, UQCRC1, USF2, USP12, USP22, USP3, USP31, USP33, USP34, USP42, USP49, USP54, USP9X, USPL1, UTP25, UTRN, UVRAG, UVSSA, VAC14, VAPB, VASN, VCAM1, VCAN, VCF2, VCL, VDAC1, VDAC2, VKORC1L1, VMAC, VMP1, VOPP1, VPS26C, VPS28, VPS35L, VPS50, VRK3, VWA1, WARS1, WASHC4, WDR1, WDR82, WDR86, WDTC1, WEE1, WNT4, XPO1, XPOT, YIF1B, YJU2, YPEL1, YPEL5, YRDC, YTHDF1, YWHAH, YY1, ZBED4, ZBTB14, ZBTB18, ZBTB2, ZBTB20, ZBTB37, ZBTB39, ZBTB42, ZBTB45, ZBTB46, ZBTB5, ZBTB8B, ZC3H11A, ZC3H6, ZCCHC24, ZDHHC17, ZDHHC24, ZDHHC4, ZDHHC5, ZDHHC7, ZDHHC8, ZFAND2A, ZFAND3, ZFHX3, ZFP36L2, ZFP64, ZFPM1, ZIM2, ZKSCAN5, ZMAT3, ZMIZ1, ZMIZ2, ZMYM2, ZMYND19, ZNF148, ZNF157, ZNF219, ZNF230, ZNF251, ZNF264, ZNF276, ZNF33A, ZNF33B, ZNF34, ZNF341, ZNF367, ZNF385A, ZNF395, ZNF414, ZNF423, ZNF436, ZNF438, ZNF444, ZNF469, ZNF48, ZNF517, ZNF521, ZNF555, ZNF564, ZNF592, ZNF621, ZNF623, ZNF641, ZNF653, ZNF668, ZNF672, ZNF681, ZNF688, ZNF69, ZNF697, ZNF703, ZNF704, ZNF713, ZNF726, ZNF740, ZNF768, ZNF77, ZNF775, ZNF778, ZNF787, ZNF8, ZNF827, ZNF839, ZNF846, ZNF92, ZNRD2, ZNRF2, ZRANB1, ZSCAN5A, ZSWIM5, ZSWIM6, ZYX
